Paper: PMC11422012
Source: Rummagene, which extracts columns of genes from supplementary tables. Genes are given as human symbols even where the study used another organism, and not in the table's order.

Column: Table1.xlsx-5FU-Gene
Genes (39): ADIRF, AKR1B10, ALB, ANPEP, AQP1, AQP5, BCAT1, CA9, CCDC152, CDON, CSPG4, CST4, DMBT1, EDIL3, EPHB6, FER1L6, FGF19, IL7R, ITGA9, ITLN1, MGP, MUC6, NR5A2, PADI2, PPP1R1B, QPRT, SELENOP, SERPINA3, SLC13A5, SLCO4A1, SRGN, SUCNR1, TIMP3, TNFRSF6B, TNNT1, TSHZ2, VCAN, WFDC2, WNT7A

Column: Table1.xlsx-Oxaliplatin-Gene
Genes (264): AADAC, ABCA3, ACKR2, ADAM19, ADAMTS9, ADGRL2, ADH1C, AKT3, ALOX15B, AMOT, ANGPTL2, ANKRD1, ANTXR2, APBB1, APOD, ARFGEF3, ARL11, ARMCX1, AXL, BACE2, BASP1, BDKRB2, BEX3, BMF, BMP7, BNIP3, BTBD6, C11orf86, C1QTNF1, C2, CADM1, CCBE1, CCN6, CCND2, CD40, CD81, CDA, CDHR5, CDKN2B, CDYL2, CELSR3, CES4A, CHGB, CHST11, CHST4, CLDN10, CLMP, CLU, CLXN, CNN3, CNNM1, COL12A1, COL17A1, COL18A1, COL4A2, COL4A3, COL4A4, COL4A5, COL5A1, COL5A2, COL6A1, COL6A2, COPZ2, CPE, CTH, CYP2B6, CYP2C18, CYP2C19, CYP2C9, DACT2, DBNDD1, DCBLD1, DHRS9, DKK1, DMKN, DSG3, ECHDC3, EDIL3, EFEMP1, EPGN, EPHA4, ERAP2, ESPN, FAXDC2, FGFR4, FIGN, FKBP5, FLG, FLNA, FLRT2, FN1, FOXQ1, FPR1, FSTL1, GABRE, GALNT14, GALNT18, GASK1B, GATM, GCNT3, GDA, GJB2, GLI3, GPRC5B, GSTM3, HAL, HAS2, HES2, HIF3A, HORMAD1, HOXA13, HOXB13, HOXB8, HOXC10, HOXC12, HOXC13, HPDL, ICAM1, IGF2, IGF2BP1, IGFBP1, IGFBP7, IGFL2, IRX3, JCAD, JPH2, KCTD15, KLHL4, KLK11, KLK6, KLK7, KRT13, KRT5, KRT6A, KRT6B, KYNU, L1CAM, LARGE2, LBH, LDHB, LDOC1, LGALS1, LGALS4, LXN, LY6K, LYPD2, LYPD3, LYPD6B, MAFB, MAN1A1, MAPRE2, MAPRE3, MATN2, MCOLN3, MDFIC, MGP, MIA, MLPH, MPP1, MT1E, MUC3A, MYADM, MYBL1, NCCRP1, NCR3LG1, NIBAN1, NID1, NLRP1, NNMT, NPBWR1, NRARP, NRCAM, NTSR1, OSBP2, P2RY1, PARD3B, PAX6, PAX9, PCDH7, PCSK9, PDE4C, PLCB1, PLCB2, PMEPA1, POPDC3, POU2AF3, PPBP, PRAME, PRDM8, PREX1, PRR5L, PRSS21, PTPN13, PTPRG, PTPRS, QPCT, RAB34, RAC2, RBP4, RFX8, RGS20, RIMKLB, ROS1, RUNX2, RUNX3, SACK1A, SCD5, SCIN, SCNN1G, SEL1L3, SEMA5A, SERPINB2, SERPINB7, SERPINB8, SERPINE1, SERPINE2, SLAIN1, SLC16A3, SLC1A3, SLC27A2, SLC2A3, SLC38A5, SLC44A5, SLC6A20, SLCO2B1, SMIM24, SNAI2, SPINK5, STMN3, SYCE1, SYNE1, TBC1D30, TFAP2C, TGFBI, TGM2, TIMP3, TLE4, TMEM45A, TMTC1, TMX3, TNC, TNFAIP2, TNS4, TOX2, TRHDE, TRPM2, TRPS1, TRPV2, UST, VGLL3, VIM, VIPR1, VLDLR, VWA5A, WDR72, WWC3, XKR9, ZNF114, ZNF334, ZNF365, ZNF415, ZNF418, ZNF618, ZNF736

Column: Table1.xlsx-Irinotecan-Gene
Genes (25): AKR1C2, ANPEP, CFTR, CLDN10, CXCL6, DUOXA2, GPC4, IFI44L, KLK7, KRT17, LY6D, MME, MTCL1, MYBPC1, PDE3A, PRODH, PROM1, SEMA3E, SLC26A9, SLC28A3, TFF3, TNC, TNS1, VGLL3, VTCN1
